Paper: PMC12426746
Source: Rummagene, which extracts columns of genes from supplementary tables. Genes are given as human symbols even where the study used another organism, and not in the table's order.

Column: jgo-36-e81-s003.xls-jgo-36-e81-s003-Table_S3_Sequences_of_primers
Genes (16): HOXC11 ONECUT2 APLN YBX2 KLHL34 HOXC6 FOXD1 CA9 PCDH20 CELSR3 GRIN2D GRP WDR62 OTX1 ITGB6 CALN1

Column: jgo-36-e81-s004.xls-jgo-36-e81-s004-Unnamed_1
Genes (18): CA9 GRIN2D WDR62 HOXC11 SEPTIN3 CELSR3 GRP YBX2 PCDH20 SMC1B ITGB6 APLN FOXD1 ONECUT2 OTX1 CALN1 HOXC6 KLHL34

Column: jgo-36-e81-s005.xls-jgo-36-e81-s005-Unnamed_1
Genes (9): WDR62 CELSR3 OTX1 SEPTIN3 KLHL34 SMC1B ITGB6 GRP HOXC6
